Gene lists read by software from the paper's tables and supplementary files (Rummagene). Names were converted to human gene symbols, whatever the organism studied; row order is not kept.

Genes (5): SETD2, SMYD3, DOT1L, PRDM9, PRMT1
Column: pharmaceuticals-15-00440.nxml--Methyltransferase
Caption: relatively low inhibitory activity of 10 μM eltrombopag on the SAM-dependent methyltransferases listed in **Table 1**  Methyltransferase selectivity profile of eltrombopag at 10 μMDOT1LG9aMLL4 complexPRDM9PRMT1SETD2SMYD3

Paper: PMC9032718
